Paper: PMC8564965
Source: Rummagene, which extracts columns of genes from supplementary tables. Genes are given as human symbols even where the study used another organism, and not in the table's order.

Column: 13046_2021_Article_2156.nxml--Gene
Caption: events were reported between FGFRs and numerous partners correlated to various cancer progressions (Table **1**)  FGFR fusion partnersZNF198FGFR1HOOK3TACC1ZNF703NTMADAM18SLC20A2FGFR2BICC1AHCYLCCAR2USP10OFD1FGFR3TACC3BAIAP2L1TPRG1ELAVL3AES
Genes (8): FGFR1, NSD3, FGFR2, RHOT1, BAG4, FGFR3, BCR, CNTRL

Column: 13046_2021_Article_2156.nxml--5_-Gene
Genes (19): BAIAP2L1, NTM, HOOK3, CCAR2, FGFR2, ZNF703, SLC20A2, FGFR1, ZMYM2, USP10, ELAVL3, BICC1, TACC1, TLE5, ADAM18, TACC3, OFD1, TPRG1, FGFR3
